Paper: PMC8190800
Source: Rummagene, which extracts columns of genes from supplementary tables. Genes are given as human symbols even where the study used another organism, and not in the table's order.

Column: ao1c00894.nxml--gene_symbol
Caption: downregulated proteins and four upregulated proteins between the control and treatment (Figure 3D and **Table 1**)  Total Protein Identified in Control and Metformin-Treated AGS CellsHIST1H1BCNTRLCCT7TRIM28SSBLMNB1U2AF2MDH2PPP2R1ASERPINH1GPIMYBBP1ARPN2YWHAERPL27APPA1RPL9DDX39AHNRNPFHIST1H2ABRPS16KBTBD3PGK1RPS28PGDKRT1KPNB1FUSEIF4A1PCBP2S100A11YWHABHNRNPA2B1HIST1H1CPRDX6HSPA9TUBB4BCLIC1RPS25RPL4TUBBRPS9EIF5ADDX3XRPS10HNRNPUCCT8XRCC5SNRPD3HSPA5SLC3A2TALDO1EEF2HMGB1RPLP0P6HSPB1CCT6AHSPA8SETPKMRPSAVDAC1RPS27ACALRHIST3H3TKTRPS3SERBP1HNRPDLGNB2L1HIST1H4ARPS26RPS13KRT19TUBA1BHNRNPKRPS3ADDX5HIST1H2BDAHCYLDHAPDIA3HSP90AB1GAPDHENO1EEF1GCANXLDHBPPIAEEF1A1HSPD1HNRNPA3LMNAACTG1VCPHNRNPMACTN4GDI2KRT10RAB10NPM1EZRPSMB3CSE1LANXA1PAICSRAB1ASNRPBRPS5RPS23TAGLN2NAP1L1NCLKRT18DYNC1H1PFN1CFL1FLNARPS11ANXA2YWHAZCCT3FASNKRT9RPL10ATPI1PHBP4HBKRT8IQGAP1RPS8SLC2A1RPL6RPS4XRPL13APGAM1MYH9RPL15PRSS1DHX9NME1HSP90AA1RPL17LRPPRCRSL1D1HSP90B1PRDX1SLC25A5PPP1CASLC16A1IPO7HSPA1AKRT2RPS20PSMD6
Genes (154): ACTG1, ACTN4, AHCY, ANXA1, ANXA2, CALR, CANX, CCT3, CCT6A, CCT7, CCT8, CFL1, CLIC1, CNTRL, CSE1L, DDX39A, DDX3X, DDX5, DHX9, DYNC1H1, EEF1A1, EEF1G, EEF2, EIF4A1, EIF5A, ENO1, EZR, FASN, FLNA, FUS, GAPDH, GDI2, GPI, H1-2, H1-5, H2AC4, H2BC5, H3-4, H4C1, HMGB1, HNRNPA2B1, HNRNPA3, HNRNPDL, HNRNPF, HNRNPK, HNRNPM, HNRNPU, HSP90AA1, HSP90AB1, HSP90B1, HSPA1A, HSPA5, HSPA8, HSPA9, HSPB1, HSPD1, IPO7, IQGAP1, KBTBD3, KPNB1, KRT1, KRT10, KRT18, KRT19, KRT2, KRT8, KRT9, LDHA, LDHB, LMNA, LMNB1, LRPPRC, MDH2, MYBBP1A, MYH9, NAP1L1, NME1, NPM1, NUCLEOLIN, P4HB, PAICS, PCBP2, PDIA3, PFN1, PGAM1, PGD, PGK1, PHB1, PKM, PPA1, PPIA, PPP1CA, PPP2R1A, PRDX1, PRDX6, PRSS1, PSMB3, PSMD6, RAB10, RAB1A, RACK1, RPL10A, RPL13A, RPL15, RPL17, RPL27A, RPL4, RPL6, RPL9, RPN2, RPS10, RPS11, RPS13, RPS16, RPS20, RPS23, RPS25, RPS26, RPS27A, RPS28, RPS3, RPS3A, RPS4X, RPS5, RPS8, RPS9, RPSA, RSL1D1, S100A11, SERBP1, SERPINH1, SET, SLC16A1, SLC25A5, SLC2A1, SLC3A2, SNRPB, SNRPD3, SSB, TAGLN2, TALDO1, TKT, TPI1, TRIM28, TUBA1B, TUBB, TUBB4B, U2AF2, VCP, VDAC1, XRCC5, YWHAB, YWHAE, YWHAZ
